Paper: PMC12331459
Source: Rummagene, which extracts columns of genes from supplementary tables. Genes are given as human symbols even where the study used another organism, and not in the table's order.

Column: IJM-17-549.nxml-Table_4-ERIC-PCR_pattern
Genes (7): CAGE1, CD82, CRYBG1, DENND2B, MMP11, SDCBP, ST7
